Paper: PMC9576624
Gene lists read by software from the paper's tables and supplementary files (Rummagene). Names were converted to human gene symbols, whatever the organism studied; row order is not kept.

Column: thnov12p7108.nxml--Target_molecule
Caption: various types of receptor-selective ligands for the design of a TSPC “magic bullet” (Tables **1**)  Therapeutic targets on cancer cellsAC133/CD133ꞵ-D-galactose receptorCadherin-17CB2RCD146CD20CD29CD276CD44CD47CEAc-KITCLADLL3EGFRGPC1GPC3GPA33HER2HGFRHSPGMesothelinPSMAPD-1PDPNPgpTROP2US28
Genes (16): CD276 CD44 CD47 DLL3 EGFR ERBB2 FOLH1 GPA33 GPC1 GPC3 ITGB1 MCAM MET PDPN SELPLG TACSTD2
